Paper: PMC7772889
Gene lists read by software from the paper's tables and supplementary files (Rummagene). Names were converted to human gene symbols, whatever the organism studied; row order is not kept.

Column: main.nxml--Gene_name
Caption: TaqMan® Gene Expression Master Mix (ThermoFisher) and the TaqMan gene expression assays shown in **Table 1**  Genes and probes ID used for qPCR analysisCYP1A2CYP2B6CYP3A4CYP3A5CYP3A7CYP1A1CYP2C19CYP2C9CYP2D6GSTM1GSTT1GSTM3GSTA4CYP2C8ACTBGAPDH
Genes (16): ACTB, CYP1A1, CYP1A2, CYP2B6, CYP2C19, CYP2C8, CYP2C9, CYP2D6, CYP3A4, CYP3A5, CYP3A7, GAPDH, GSTA4, GSTM1, GSTM3, GSTT1
